Gene lists read by software from the paper's tables and supplementary files (Rummagene). Names were converted to human gene symbols, whatever the organism studied; row order is not kept.

Genes (18): AOC3, CD44, FOXD3, GAPDH, ITGA4, MUC12, PDK3, PROM1, PTGS2, RPL23, SERPINB2, SNAI1, SNAI2, SOX2, SPOCK1, TWIST1, TWIST2, ZEB1
Column: 41598_2021_82634_MOESM1_ESM.docx-0-NANOG
Caption: multichannel peristaltic pump (FH100M, Model 77724-02, Fisher Scientific, Pittsburgh, PA) was used (Supplementary Fig. **S1**)  Supplementary Information

Genes (7): CD44, NANOG, SNAI1, SNAI2, SOX2, TWIST1, TWIST2
Column: 41598_2021_82634_MOESM1_ESM.docx-1-Target
Caption: multichannel peristaltic pump (FH100M, Model 77724-02, Fisher Scientific, Pittsburgh, PA) was used (Supplementary Fig. **S1**)  Supplementary Information

Paper: PMC7854722
